Paper: PMC9225984
Gene lists read by software from the paper's tables and supplementary files (Rummagene). Names were converted to human gene symbols, whatever the organism studied; row order is not kept.

Column: 41598_2022_14364_MOESM1_ESM.xlsx-Supplementary_table_1-Unnamed_13
Caption: summarized in Table 1 and detailed information on patients is listed in Supplementary Table **S1**  Supplementary Information 1
Genes (22): PMS2, CHEK2, SAMD9, SLX4, RET, DNAJC21, SBDS, LZTR1, FANCM, ERCC6L2, TERT, BRIP1, TP53, SDHB, EGFR, BRCA1, UBE2T, SDHC, RUNX1, ATM, BLM, MUTYH

Column: 41598_2022_Article_14364.nxml--Gene
Caption: pathogenic (LP), or pathogenic (P)), according to the American College of Medical Genetics (ACMG) guidelines**2**  Pathogenic/likely pathogenic variants in autosomal dominant genes or compound heterozygous variants in recessive genesBRCA1CHEK2PMS2RETRUNX1SDHBBRIP1LZTR1MUTYHSDHCTP53
Genes (11): RET, SDHB, RUNX1, BRCA1, LZTR1, SDHC, BRIP1, TP53, CHEK2, PMS2, MUTYH
